Paper: PMC6855629 (part 4 of 4)
Gene lists read by software from the paper's tables and supplementary files (Rummagene). Names were converted to human gene symbols, whatever the organism studied; row order is not kept.

Column: pone.0225186.s005.xlsx-Sheet1-Unnamed_1
Caption: were differentially expressed in pons comparing the high and low MEIS1 expression cases (FDR≤0.05, **S3**)  Thalamus DEGs.(XLSX)  Click here for additional data file
Genes (166): CCNA2, FKBP4, TCAP, KLF15, DNAJB4, TMEM95, PYCR1, KCTD14, CACNA1I, EVC2, TRIM61, ATAD3C, DNAJB1, MLKL, MAPK4, PRICKLE2, BEND4, HSP90AA1, AJM1, HSPD1, BCAR3, CENPA, MASP2, ZFPM2, HSPE1-MOB4, MMP10, IQCF1, FOXD4L1, TENT5A, IL3RA, NWD2, LY6K, PCDH19, P4HA2, GYS2, TM4SF18, MT2A, SPINDOC, LGALS16, HYPK, KLHL30, BAG3, MT1G, PNLDC1, AOC3, HS3ST4, JMJD6, SRRM5, ULBP1, LVRN, MT1F, ALOXE3, DPEP1, CRABP1, SLC7A5, CYP39A1, MICB, EBF3, DNAJA4, MKNK2, VSIR, MISP, HS3ST3A1, HIBCH, NR1D1, CLIC2, RGPD2, ADGRL2, FSCN3, CACYBP, TNNT1, HSPA1A, LAMP3, SIAH2, HSPA4L, SLC3A2, DEDD2, ADCY10, ACTRT3, ZNF852, HSPA1L, C17orf67, SH3BGR, GPR4, LRTM3, HSPH1, PPEF2, NPC1L1, DMRTC1B, MT1M, SLC25A52, PERM1, ADRB1, SLC7A9, HSPA6, GFRA1, FOXB1, GCNA, KLC3, STIP1, CHORDC1, AFAP1L2, CLEC18B, NUPR1, LCN10, DCAF4L1, OIT3, FUT7, PCBD1, ACSBG2, PLPPR5, HSPB1, NPIPB7, HSPA4, FAM90A1, TSHZ1, VHLL, LSMEM1, CCDC54, TMIE, EGFR, KCNA3, CHAC1, MEP1B, RAX, PLOD1, SERPINH1, SALL3, ALOX15, ZNF516, AOC2, CHRNA5, ZNF761, MYORG, ABCC2, OSGIN1, ZFAND2A, JDP2, SACK1E, CNTFR, SMTN, C11orf52, HS3ST2, SPR, HUNK, TSSK4, TMEM79, CARTPT, DNAJA1, SESN2, PPID, RIPOR3, CCNP, TRAF2, SBK1, ZNF473, FZD10, SIX4, KLHL1, PSPN, BNIPL, HSPA1B, UPK1A, PNPLA1, ADGRG6, ZNF729

Column: pone.0225186.s005.xlsx-Sheet1-DEGs_downregulated_in_the_low_MEIS1_content_thalamus
Caption: were differentially expressed in pons comparing the high and low MEIS1 expression cases (FDR≤0.05, **S3**)  Thalamus DEGs.(XLSX)  Click here for additional data file
Genes (171): PRKCQ, KRT83, GOLGA6C, CPB1, MAL, ENO4, RBP1, USP6, NEK3, ALDH3B1, DHFR2, APLNR, CLCNKA, TREM1, GOLGA6A, USH1C, TVP23C, IL10, PPP1R14A, RSRP1, ADSS1, KCNK18, HSD17B8, TUBA1A, RNASE1, ACTN2, SLC9B1, SERPINE3, DAO, GCA, KLK11, CLDN34, CSF3R, GALNT15, FADS1, ELN, CA4, CRHR2, GSTZ1, EFNA1, HJURP, PBLD, C11orf65, HLA-DRB5, ADGRE5, LTF, NANOGP8, METTL27, ACCS, CX3CR1, HLA-DQA1, RHCE, PIGL, SLC25A13, WEE2, KRTAP5-10, MOBP, CTSO, DRD4, PLLP, VAX1, CCND1, ERLN, WSB1, SACK1B, CACNG1, DTD1, CDH1, HLA-DRB1, CRYL1, SAA2, ANGPTL2, CMTM5, FMO4, HSD17B3, GPD1, CYP4F2, GRHL3, PDE6B, MPO, PFKFB2, CD300C, SST, H1-3, BPIFB4, NHLRC3, MYO15B, GOLGA6B, CARNS1, GLDN, CCNB3, TYMS, DNAH1, SREBF1, KCNH8, KRT5, CIRBP, SGK2, AFMID, IDNK, GLIPR2, CD14, HBB, PLEKHH1, SCART1, PLCB2, ENOSF1, DPH6, HAMP, HES1, AKR1A1, HLA-DQB1, COL9A3, CCDC78, SLC16A6, S100B, CLEC12A, TMEM144, MSH5, CCNE2, NRBP2, PRSS54, AGA, IBSP, TPPP3, TNFRSF1B, TTLL3, PADI2, SLC38A3, TOGARAM2, ADGRE2, SEMA3B, ADAMTS4, CAPN9, CD38, SERPINB13, CUEDC1, CR2, RBP7, PRODH, SLC34A2, ITGAX, MCM2, CYP3A43, SFTPD, TNFRSF10C, ZFYVE16, LDB3, BTBD16, ZNF536, VPS4B, STING1, KLHDC7A, MPL, CA14, CNTNAP4, C16orf96, FOLH1, GALNT5, TAF9B, TMEM63A, OPALIN, TP53TG5, PLAC9, ASPA, CNGB3, MYO1G, C14orf180, CTSV, MDH1B, HGSNAT

Column: pone.0225186.s005.xlsx-Sheet1-Unnamed_7
Caption: were differentially expressed in pons comparing the high and low MEIS1 expression cases (FDR≤0.05, **S3**)  Thalamus DEGs.(XLSX)  Click here for additional data file
Genes (173): HSD17B3, CCND1, WEE2, STING1, SLC38A3, SGK2, H1-3, IL10, SERPINE3, TNFRSF10C, APLNR, DTD1, PRSS54, CTSV, KCNH8, HLA-DRB5, HGSNAT, GOLGA6B, GCA, RHCE, PLEKHH1, RPSA2, AKR1A1, TYMS, HJURP, USP6, PLCB2, ASPA, CA4, HBB, DRD4, CX3CR1, CD300C, IBSP, CCNB3, SCART1, VAX1, MAL, MT-CO3, ACTN2, ADGRE5, RBP7, PDE6B, GRHL3, ACCS, CIRBP, PRODH, TAF9B, PLLP, SREBF1, GALNT5, ENOSF1, SAA2, PBLD, WSB1, SLC34A2, MPO, CNTNAP4, KLK11, KRT5, RNASE1, CLEC12A, CLCNKA, AGA, MYO15B, CDH1, MDH1B, MOBP, PADI2, GLDN, NANOGP8, CCNE2, DNAH1, EFNA1, SFTPD, CYP4F2, TPPP3, HSD17B8, ADSS1, TNFRSF1B, CARNS1, KRTAP5-10, SERPINB13, CR2, CMTM5, DPH6, METTL27, C11orf65, COL9A3, ERLN, RBP1, CD38, CPB1, AFMID, BPIFB4, PIGL, SST, HLA-DRB1, S100B, CRYL1, TTLL3, TREM1, ITGAX, HES1, KCNK18, GSTZ1, VPS4B, ZNF536, PPP1R14A, CRHR2, KLHDC7A, FOLH1, OPALIN, IDNK, PFKFB2, GOLGA6C, CNGB3, C16orf96, USH1C, ALDH3B1, SACK1B, BTBD16, ADAMTS4, ADGRE2, ZFYVE16, SLC16A6, PLAC9, MPL, TMEM144, TVP23C, MCM2, TOGARAM2, GLIPR2, CD14, FADS1, HLA-DQB1, MSH5, TMEM63A, C14orf180, SLC9B1, GPD1, DHFR2, ENO4, KRT83, DAO, FMO4, SLC25A13, NHLRC3, RSRP1, CUEDC1, TUBA1A, NRBP2, GOLGA6A, CA14, CCDC78, HAMP, GALNT15, LDB3, LTF, PRKCQ, CTSO, ANGPTL2, ELN, NEK3, CAPN9, CLDN34, MYO1G, SEMA3B, HLA-DQA1, TP53TG5, CACNG1, CSF3R, CYP3A43
